Paper: PMC5732205
Source: Rummagene, which extracts columns of genes from supplementary tables. Genes are given as human symbols even where the study used another organism, and not in the table's order.

Column: 41467_2017_2218_MOESM3_ESM.xlsx-Sheet1-Unnamed_1
Caption: transduction of shape signals through integrin β3. We used differential proteomics of β3 and β**1**  Supplementary Data 1
Genes (217): EIF3F, CD151, AK1, AVIL, EIF2S2, PABPC1, CCN1, NACA, RPS25, NF2, PARP1, GRN, ARHGEF40, IKBIP, PON1, MYO1C, MAGED2, RPL37A, NUCLEOLIN, JUP, DYNLL2, TOP1, ITGA3, VPS35, ANXA6, WWC2, EZR, ERP44, PPP1CA, EEF1D, PPIG, AP1M1, RPS18, HNRNPA2B1, SFPQ, KRT31, TWF2, SRP72, ITGA2, PTK7, SHANK2, RPL21, RAB18, RUVBL1, MRPL23, NPM1, HNRNPH1, DDX41, RPSA, ITGAV, VAT1, RPS26, RPS9, ATP5F1C, CDK4, PACSIN2, ACTR2, PSMD3, PPEF2, LMNB2, LMAN2, DHX9, ZC3HAV1, TTN, CAMK2G, ITGA6, SYNE1, CUL4B, MYO1B, HERPUD1, SUB1, YWHAQ, DYNC1H1, RPS28, COL4A1, ITGB3, TRAM1, EIF3B, ANXA11, SRM, RAB10, HBA1, PPP2R2A, KIAA1614, C3, CAMK2B, CDSN, LMAN1, CRIP2, COPE, THBS1, TMEM263, RPL4, CAVIN1, XIAP, DDX17, KTN1, FASN, SLC25A10, ANXA7, RRBP1, CANX, ILF2, PPIB, HNRNPUL2, CSTB, HNRNPA1, ACTN4, POF1B, DSG1, RPL13A, AP3D1, ITGA1, ILF3, F2, PCMT1, RPL15, ARL6IP4, STAU1, FDXR, BUB3, MVP, TARDBP, CAPN1, WDR18, BIRC2, ZG16B, STUB1, GNB1, BLMH, RPL9, AP2M1, TARS1, APOBEC3C, NONO, EHD2, PYGL, COPB2, KDELR1, RPS2, C1orf35, ASPH, DTYMK, AP2S1, RPL3, TGM2, A2M, RPL27, RPL36, RPS14, MSN, RPL6, PCBP2, XPO1, ITGB1, NIPSNAP1, VDAC3, TGM1, ITGA7, PLG, EIF3L, DAB2IP, ITGA5, TWF1, GGCT, HNRNPU, HNRNPC, DNAJA3, SNRPD3, PRDX5, EIF3E, CAMK2D, HSD17B4, EIF2S3, HNRNPA0, NOP56, SQSTM1, RPL7A, MAPK1, COL6A1, ALDH18A1, SLC16A1, COPA, LYZ, RPL18, MPRIP, SEC31A, RBM14, EIF5B, XRCC5, KRT4, DSC1, AHNAK, KRT13, RPS6, TUBA1C, ABCF1, SERPINA12, ABHD12, MBNL1, NOP58, DSP, RPS23, PGK1, RPL36A, RPL5, RPL32, DPYSL2, OCIAD2, PKP1, ARPC2, ITGA4, PLAT, RPS8, RPS11, UBA1, SSBP1
